Gene lists read by software from the paper's tables and supplementary files (Rummagene). Names were converted to human gene symbols, whatever the organism studied; row order is not kept.

Genes (17): DSC2 CDC42 CDH1 PCNA COL17A1 ITGB4 ITGB3 DSC3 RAC1 ITGB1 PLEC KRT14 TGFBI ITGA2 ITGA3 CLDN1 ITGA6
Column: 41467_2022_31659_MOESM10_ESM.xlsx-Supplementary_Data_7-Supplementary_Data_7_Details_of_primer_sequences_used_for_PCR_in_this_study
Caption: expression using the 2−ΔΔCt method. The PCR primer sequences are shown in Supplementary Data **7**  Supplementary Data 7

Genes (293): PLXNB2 THBS3 A2ML1 COMP VWA5A LAMC3 HAPLN1 TCHH S100A11 C1QA FLG2 SPON1 S100A4 MFAP4 F2 SEMA4B ANXA2 CSPG4 TNXB SRPX SERPINB9 VIT ECM1 FBLN5 ITIH2 SFRP1 ADAMTSL4 COL1A1 COL6A3 SERPINC1 COL4A6 MST1 LTBP4 THSD4 EMILIN2 PCOLCE AEBP1 PLOD3 SERPINB4 GREM1 ANXA5 CPN2 EGLN1 FMOD CRELD1 S100A14 CTSC DCN ANXA11 WNT10A EMILIN3 TGM2 COL17A1 TNFSF10 PLXDC2 COL24A1 SERPINB5 COL16A1 CHADL ANXA1 CRLF3 COL6A5 ITIH1 CD109 IGFALS VWA1 SERPINB1 LGALS9 LGALS7 MGP TNC CRELD2 ASPN VTN COL6A1 LAMA3 COL5A2 MUC7 HPSE COL10A1 COL2A1 C1QC PPBP TGM3 INHBE PRSS3 HRG ITIH5 COL7A1 S100A7 SDC1 IGFBP6 CSTB LAMA5 ANXA13 SERPING1 TNFSF13 ST14 S100A10 COL15A1 MASP2 COL28A1 IGSF10 HABP2 LGALS3 BGN PI3 FBLN2 CILP2 WNT2B SERPIND1 ITIH3 NTN4 FLG C1QTNF7 COL1A2 S100A16 SERPINB6 LOX PRG2 SERPINB7 S100A6 PLXNB1 HTRA1 CTSB ADAM10 MMRN1 PRG4 PODN EBI3 COL12A1 CST3 P4HA2 CTSA EFEMP1 LTBP1 ANXA8L1 ANXA7 C1QB BCAN CCL15 CILP NID2 TGFB1 SERPINE2 CST6 SERPINB8 FGA SFRP2 MUC5B COL21A1 CSTA COL5A1 COL14A1 SERPINH1 LAMA2 MXRA5 FBN1 LGALS1 S100A9 PLOD1 LAMC1 SLPI COL5A3 LAMB3 LTBP2 AGRN ANXA9 CRNN SERPINB12 SERPINB10 S100A12 S100A3 WNT6 FGL2 MMP1 ANGPTL2 LRG1 FGFBP1 CTSZ MMP14 EFEMP2 VCAN CLEC3B IL1RN POSTN S100A13 EMILIN1 IL17D FBN2 AGT KNG1 COL6A6 PRELP SERPINB3 CTSV FBLN1 S100B LAMA4 ADIPOQ S100A8 F9 COL4A5 LAMC2 SERPINF2 MMP9 THBS2 FGB PXDN COL8A1 CTSD S100A2 COL4A2 ELN LAMB1 HCFC1 SBSPON DMBT1 HPX C17orf58 THBS1 P4HTM PRSS1 COL3A1 CTSH MMP2 HMCN2 F13A1 MFGE8 TGFBI COL18A1 HAPLN2 LMAN1 HMCN1 TGM1 CRISPLD2 IL16 CTHRC1 IGFBP5 MATN2 IL18 LOXL1 COLEC12 COCH HRNR TGM5 ABI3BP A2M COL4A1 FNDC1 F12 THBS4 ANXA4 NID1 ELANE ANXA3 ADAM17 PAMR1 MFAP2 CTSS PLG SERPINB2 MFAP5 ANXA6 FCN1 IGFBP7 WNT4 ADAM15 LPA DPT OGN HPSE2 S100A7A LAMB2 CTSL C1QTNF2 TIMP3 LUM MMRN2 VWF LAMB4 SERPINF1 S100P FN1 ITIH4 CTSG AMBP GPC1 HSPG2 MEGF6 SERPINB13 COL6A2 FGG
Column: 41467_2022_31659_MOESM6_ESM.xlsx-Supplementary_Data_3-Unnamed_2
Caption: (277), decellularized SD (280), and decellularized DD (284) (Supplementary Fig. 4a and Supplementary Data **3**)  Supplementary Data 3

Genes (1032): PHLDB1 NOP16 CNPY4 PTCD3 DNAAF10 ZFYVE19 GFRA3 PTK6 APOL1 PLA2G4E TMEM40 ITGA2B SELENOP ARMC8 EXOSC7 CD36 PRTN3 ERMP1 LORICRIN KIAA1217 CDC42EP4 CALHM6 EPS8L1 TIMP3 EPHX1 GRWD1 TRAF3IP3 NCDN NELFE KRT10 TMEM126A CNOT11 CCS SPRR1B CPE AADACL2 TMEM201 CD163 ATG9A LANCL2 ACOX1 OAS2 LARP7 VASN MATN2 LIMA1 LIG3 AHCTF1 CPN2 CRTAP COL4A5 TFRC ILKAP UTRN PLB1 OPTN MFF DIMT1 NOC2L APBB1IP PIP4K2C RBM25 SCGB1D2 POLR2A WFDC5 FDXR MUC15 ANPEP BPIFA1 STAB1 PITRM1 PPP2R5C LMF2 HLA-DPA1 ME3 PMPCA CCM2L VKORC1L1 PSTPIP2 PKP4 MAP7 SOD2 COL7A1 KRT1 ARMC5 HPSE CHID1 ANK1 FOLR2 HLA-DRB5 ABCD3 TYRP1 MOB4 ALG12 BIRC6 MIOS KLK5 PFKFB2 ARHGEF10L ERBB2 LMO7 GNB1 CLEC2B ITPR2 CDC73 EEF1A2 LTBP2 EBP HTN3 RIDA PTGES BPGM THEMIS2 UAP1 ERLEC1 PDLIM2 TAOK3 TRIP13 SAP30BP HEBP2 IL33R VPS39 ALOX12B COL15A1 EXOSC3 GCLM ITIH5 PSPH MSR1 DSG2 ATP6V1F S100A8 CRNN LLGL2 MT-ND5 DYNC1LI2 PCP4 YOD1 PRKAR1A ERAP2 CLEC16A SETD1A GLG1 TUFT1 TNFAIP8 NUDT21 ASAH1 CRCT1 LRRC8A CTSH VWA1 DSC1 ACSL4 P4HA1 MRPL20 UFSP2 FNDC3B LCE1B ITPR1 ETF1 TUBB3 HPR RINT1 PES1 MGLL C17orf58 ACP6 GAL3ST4 SPTLC3 FCGR3A EBI3 GLS F13A1 RASA3 EPDR1 CA3 ARFGAP2 STX18 CHADL NCEH1 PPP2R5A KRT31 FRMPD1 MYBBP1A KRT80 PSMB5 CARD18 CEBPB ARHGAP45 ATP12A EPPK1 SLMAP MCM7 AMDHD2 SV2A EWSR1 IST1 ZG16B CTSD CKM RALGAPB OAS1 HSPA12A GIT2 CUL3 ALDH1A1 NUDT1 OR8D2 PRSS3 SPRR2B EPHX3 DOCK11 SPTA1 CALML5 RRM2B VSIG10L CLPTM1 ALOX5AP CLDN1 CEP170B FTSJ3 LCP2 TBCEL CD53 CHD8 SPRR1A ADD2 LACRT SCEL GPHRA CALHM2 ITGAV AADAC DHTKD1 CASP1 ARMC6 FDFT1 NEFH COMMD5 CLSTN1 MMUT SPARCL1 HYI PTPRS ASPRV1 TSR1 PITHD1 FUCA2 MAGED2 GORASP2 EIF2B4 UBAC2 SPHK2 S100A13 CTSA PYM1 LPAR1 EPB41 HMOX2 EFL1 ATG5 RBBP5 TCP11L1 CYBC1 MCCC1 MYH7 QTRT2 DPH1 PCK2 FMNL1 KRT33B IQGAP2 RAB34 KLK9 SELENOM CES4A MINDY1 PTPRCAP MYH14 PPIP5K2 ARL6IP5 MLF2 LOXL1 HMOX1 CAV1 GFOD2 SBSN FLG RNF220 HLA-F VCPIP1 PLIN1 HPF1 BCL10 ITPRID2 LHPP CAMK1D DOCK1 GPR15LG CAT ATP6V0C KSR1 TGFBRAP1 TEX264 KRTAP2-3 CPEB2 RAPGEFL1 HLA-DMB PLBD1 QNG1 DSG1 SMIM5 ZPR1 TUBB8B C1QTNF3 ELOVL1 ACSL3 CALCOCO1 BICD2 CRLF3 KIAA1671 STATH BST1 ROCK1 CYBA PRRC2C AASS NDUFB5 CST6 ADA2 CIAO2A CTSV KRT7 PALM HAL TRAPPC8 RBBP8NL CCDC47 ATP7A PI3 ANKRD22 SBNO1 RUFY1 KRT81 GFPT1 HSPA14 NDRG4 GGPS1 TMEM119 ITPKC ALG5 MAN1A1 CHMP1B TXNDC12 ATP6V1D GALNT2 BAX SELP SLURP2 SERPINB13 CASP10 KRTDAP HTATSF1 TNNT1 SLC1A2 SLC25A25 LPCAT2 PFN2 KDM3B GAPVD1 TMOD2 FMO1 NUDT5 PF4 SDR9C7 ARG1 TMEM167A FGFR3 PARP14 KRT23 CLDN4 CAMKV CA2 CISD2 CORO1A GATD1 DIP2B PLA2G4A PLIN2 MYCBP2 CILP2 PPP6R1 SMC2 ZBTB7B IGSF3 WHR1 VTI1A ABHD11 BIN3 MRPL3 CARMIL1 OCIAD2 PTK7 CFAP44 ACTN2 TMEM168 ACSL5 HYCC1 ROM1 MT-ND3 MOV10 TBL1XR1 PRG4 PPIE SLC11A2 RIGI SELENOO GP1BB AHSP SMR3B ANXA9 PTPN23 VPS41 LCN2 KLK7 IRF6 MYL1 NKTR EEFSEC LUC7L3 PRR4 HOPX MVB12A COXFA4L3 COX17 PLCD3 PIGR VPS26A IL18 LIPN LTN1 CEBPD MYLK DCLK1 ANKRD44 SLURP1 RANBP6 FIS1 GNL3 THUMPD3 CPLX2 PNPT1 ATXN3 TUBB1 TACC2 CLDND1 NEXN LPCAT3 PPIL1 GLYR1 CD84 COQ6 GBA1 NUCB2 PPP6R3 S100A12 KLK10 HSPB6 NRCAM PGLYRP1 IL37 TFCP2L1 ISG20 CLASRP LGALSL FNDC1 TRIOBP S100A3 ME1 SPRR5 TBXAS1 ARL5A GDPD3 MMP9 HMGCS1 GOT1 KPLCE DTX3L CD1A RAB31 MAP4K4 METTL13 ROR1 DENR CYP3A5 HVCN1 ARHGAP32 GPX8 PADI2 LCLAT1 SHOC2 IDE WFS1 XPO1 VAMP7 INTS8 LYPD2 FLG2 DDX42 DHX16 SUSD2 DDX19B LGMN HLA-DRB1 HMGN4 GOSR1 BLTP3A NXF1 MIER1 MSH2 HBQ1 HLA-DQA1 TENT2 GTF3C4 PSAPL1 STAG2 GSPT2 DCTD MAG CCDC97 NUDCD1 OASL NCF4 ATP2B1 OLFM4 CEP104 ACSF2 PQBP1 PARP1 CTSL EMC1 DHRS7 STAP2 FABP7 PAPOLA ZDHHC5 CERS2 PAMR1 NCCRP1 GPS1 ITIH3 BOLA1 TPD52 KLK8 HSD17B12 ANGPTL2 INTS2 TM9SF2 GPM6A SPRR3 SELENOS DERPC LRRC1 SNX8 RUNX3 SYN2 SLC25A40 IGBP1 RAB27B CNOT1 NEDD4L PRB3 RELA TNFSF13 TRAPPC5 FGL2 HLA-DRA INPP5D CAND1 SHROOM3 KCTD5 ABLIM1 ST6GAL1 FILIP1L PTPRJ PDHX CPA4 CSNK2B DHX36 BPI XDH INPP1 DOCK6 ST14 WFDC12 HSPB8 TNS2 BLMH CNN2 CYP51A1 CD5 ACBD3 LY6G6C TGM3 KRT17 RAB23 CLIC3 TRAPPC3 ASCC1 PTPN12 ODR4 SFXN3 TM9SF3 KIF20B PARVG MYO6 KRT79 CCDC88B NMT2 MUC7 ATM SIGMAR1 UBR4 TTC22 CETN2 UBA5 IGFALS UBA7 TMEM214 TSEN34 ENO3 TOR1A DEFB4A RDH12 CTSZ ITGA1 PPM1F IDS SH3PXD2B CRYZL1 CD3D HLA-DQA2 GLRX ADI1 STAT1 MEMO1 CYP4F22 CYP4F2 CREB1 RAB6A MT-ND4 PALMD CSNK2A2 COL4A6 DMKN LEMD3 KIR2DS3 ZC3H13 SNW1 FABP4 ELOVL7 SERPINB3 CHCHD5 ZEB2 AVEN KLF4 CSTA SGCD HECTD3 FERMT3 NCOR2 API5 ITGB2 GIMAP1 FCHO2 RASSF2 DGKQ CHI3L2 UEVLD RAB29 GTPBP1 NRP1 C8A BNIP1 BCAT2 INTS14 TARBP1 WNT2B IGF2R RHOT2 NUP42 CPVL LILRB2 ITPRIP PNPLA6 MCCC2 ADAM17 CYGB SBSPON CAMP TPM4 YIF1B AFG2B ARMCX1 MBNL1 MAP3K20 GPX4 DHCR24 SLC2A1 AACS CHMP4B FAM25A PDCD11 ITGAL AIF1L CPM CTPS2 KRT76 PPP1R12C SPINK5 ZMYM3 PARP9 NCAPD2 CHMP4A APOA1 MRPS5 ATP6V0D1 AZU1 ATRX RELCH POF1B VAMP5 MCM4 ELANE SCGB1D1 TRIM21 SERPINB12 LPA GIT1 RIC8A NHLRC2 MON2 MOXD1 GGCT TGM1 SPRR2F CBFB METRNL DEFA1 ACP3 HPGD OSGEP WAS DENND4C HSD17B4 STAM SF3A1 FBXO6 CSE1L ATP5PF TBC1D15 KPRP GNB4 TRAM1 C6orf132 SLU7 ABHD5 GNG10 TSPAN14 ICAM3 FABP9 ADAM10 FMNL3 PPM1B SEMG2 GAN FMO5 TMPRSS11D CLIP1 LBR SDR16C5 LIPE KYNU MAP1A KRT35 PLBD2 AKAP8 SH3GL2 PTGS1 GP9 IGFBP6 TRAF6 B3GLCT GZMK GALC TRIP11 STS CD47 GZMA CDSN BMP2K GOLGA4 SERPINB7 GOLGA3 PIK3AP1 AP1B1 GCC1 KRT3 VIM FCER1G ANXA10 CYB5R2 GCHFR LSM6 THEM6 DOCK9 TM7SF2 RTN2 HPS3 KRTAP3-3 STAU2 UVRAG SEC61G TEC CERS3 BTN3A3 KLK3 MSMO1 POLR1C SLC44A1 SAA1 MPZL2 MMP1 RDH14 LSM14B SEPTIN1 INTS10 PUS7 NBEAL2 DHX29 ZNF217 TCHH MGAT2 ACP2 BRI3BP UBE2L6 FMO3 MAPRE1 TNS4 TGOLN2 EIF3J KANK2 SULT1A3 TNFAIP2 KRT83 CMPK2 ZNF706 PTPRA ISLR RAB3A JAK1 SF3A2 ACACA STING1 BRIX1 IL17D C1QTNF2 KRTAP10-1 SLC7A1 KRTAP3-2 JPT1 TXNRD2 GIMAP6 MAD1L1 COQ9 MYO5A C1QB TMEM115 SPATS2L MYBPC1 F12 CPSF1 SYNPO AZGP1 ABHD16A CASP14 FAM91A1 ARFIP2 XPO4 GATM EIF2S2 ARRB1 EXOC6B CELF2 TKFC PLEKHA2 RAB3IL1 CD93 FAM114A2 F8A1 STAU1 CPN1 ABAT SACK1G MICALL1 OTUB2 GSTM4 URI1 UBE2D1 GSDMA HSD17B11 LCE1A LRIG1 IFI27 PKN1 HIGD1A ECM1 TTC39B PDCD5 CXCL13 TREX2 LYVE1 ATRN EHHADH TASOR2 SUDS3 OARD1 PPP1R12A PLEKHN1 MVD TBK1 L3HYPDH MPG KCTD1 ALDH1L2 ADK RASAL1 MROH1 KRT72 AGA STUB1 PLCXD1 ROBO1 SIGLEC1 SERPINB11 PADI4 PCDHGC4 GPLD1 USP11 GRPEL1 GGH ACAA2 HMCN2 AFDN DOK2 ASF1A KRT71 TGFB1I1 UBE3C RPL22L1 BRD4 NSFL1C SRSF4 FKBP11 MAL2 SPRR2A USP4 KRT15 TP53I3 SYNGR1 PMP2 RHOC P4HA2 XPNPEP1 GM2A SLC67A1 PZP HDGFL3 CHP1 ACP7 CDH11 CNPY3 POLR3D DDI2 EPHA1 GNPDA2 FAM162A EVPL TMED5 PLCH2 SEC24C CADM4 HAPLN2 AK4 ACTR1B GUK1 SEMG1 H1-1 ARPP21 KRT78 PALM2AKAP2 AJUBA FCN1 ERCC2 RPA2 PGAM5 PELP1 RAB6B FCGR1A SLAIN2 AGPAT3 FYCO1 PPP2R5E A2ML1 ELAC2 SLPI NRDC PRKG1 CLIC2 BPIFC GINS2 SYT1 MLKL IWS1 MAPT MALT1 TIMM22 PDCD10 GPT BDH1 DHRS1 NUBPL
Column: 41467_2022_31659_MOESM21_ESM.xlsx-Fig_2a-Fig_2a

Genes (184): CHMP4A KRT15 COL15A1 CYB5R1 PSTPIP1 SNX14 KCTD1 MYO1C CLDN4 EXOSC4 RPTOR VAPA TRAPPC8 HADHB ASPN CTNNA1 MAPKBP1 LANCL1 ALDH3A1 ZPR1 AKT2 MFF NIPSNAP3A PPP1R13L MRPS21 NIPSNAP1 CORO1C SCAF4 NUMB FBXL8 PROX1 CTSL LOC102724023 CPQ PLCD3 ELP3 NUMA1 TNXB COL17A1 OLFML3 DUT NUP88 ANKHD1 COL4A2 COQ3 KRT6B CTNND1 TPP1 OGN GPS1 ENDOD1 RNASET2 S100A8 PSMB5 XPO5 TOM1L1 EMD DKC1 PCMT1 ANXA4 CCT5 MED1 COL5A2 AGO2 PSMD5 S100A9 RXRA MINK1 SYTL4 NUP98 VCAN CTHRC1 COL18A1 DNAJC13 UFSP2 NOL6 ITGA6 LUM CD207 SLIRP DDX41 PLTP HAPLN1 ATP5F1E BUB3 LSM8 MRPL15 DENND4C PDHX PPP1R12A NOP56 FGD6 CWF19L1 GSR RNF170 POSTN RSU1 HDGFL3 PRPF3 SIGMAR1 KRT16 MPP7 USP10 COL16A1 MRGPRF FBN2 MINDY1 UBA5 RINT1 ABI3BP KYAT3 GDE1 SPON1 SIRT2 PSPH PPIP5K2 PNPLA6 TSEN34 TMEM40 DSC3 PSMD3 GTF2I HSD17B8 PRELP F9 TUFM PDHA1 MAOB SHMT1 MCUR1 COX4I1 HSPA1A COL6A2 GANC CLEC3B PPP2R5E COCH POU2F1 AZU1 EFCAB7 COL4A1 SART3 ASS1 NDUFS1 BPIFA1 LAMB2 NRP1 UGT1A9 TACSTD2 ANO10 NIPSNAP2 CLCA4 NT5E EPB42 MFAP5 IDUA EIF2B2 CNTN1 ANG GATM ERLIN1 IARS2 MYO1F POLDIP3 KRT35 FXYD3 NELFE LOC102724652 CHMP6 MRPL13 MEST SRSF2 PHGDH MYL2 FCSK MPC1 PTGFRN HMGN2 NDUFS7 ASH2L HEBP2 HUWE1 GPNMB RBM3
Column: 41467_2022_31659_MOESM21_ESM.xlsx-Fig_3c-Fig_3c

Genes (107): ELMO2 HYI RCN3 NNMT PON1 GIPC1 CDC73 THBS2 CHIC2 SYNPO2 COCH CD40 AASS CENPB POU2F1 CARMIL1 LXN KRT15 CSPG4 SNX8 HBE1 MYL9 FMNL2 FKBP11 ECI2 MTHFD1L H2BC5 STK3 IKBIP UAP1L1 DYSF RETSAT NT5E EOGT SHOC2 KCNAB2 GDPD3 RBBP5 INA STING1 ACOT11 NUP188 LAS1L PPP6R1 COX7A2L ZZEF1 SCGB2A2 GOLGA4 CRELD2 UTP14A GOLT1B ZMIZ1 SERPINB13 IL33R PPP2CB HSPA14 KLK5 SNX9 PPCS CAMK1D ELN PAF1 COL6A5 APP PLA2G4A PHF6 FMOD GK5 CDK2AP1 LCN2 VAV2 SNW1 UBE4A TYRP1 KRT12 PIH1D1 SELENOO NEMF RENBP JPT1 SERPINB9 TREX2 MRM1 KCTD1 STAU2 GEMIN5 SLMAP ARHGEF2 JAM3 LPCAT3 BPIFB1 STK11IP LGMN ASPM KRT72 PRB3 CBX8 TLE3 BMI1 RRAS MUC5B MRC1 HIF1AN KRT28 USP10 SLC15A1 DERPC
Column: 41467_2022_31659_MOESM21_ESM.xlsx-Fig_3d-Fig_3d_Top_part; 41467_2022_31659_MOESM21_ESM.xlsx-Fig_S5-Fig_S5e_Top_part

Genes (98): PSMF1 UBQLN4 PDCD2L PCDHGC4 TSEN34 PCBP3 DDX60 PLVAP SPRR2G TCIRG1 VWF NUBP2 IGBP1 GALNT2 CDC42BPG ADH4 STX18 ATM TSFM PRH1 MX1 CHI3L1 GBP4 CPN1 TPMT UEVLD SKIC3 COMP CPM HSPA12B MICALL1 FAM114A1 ZNF217 PIK3C3 CD163 SLC12A2 RAF1 UCHL1 COL8A1 IFIT3 KRT85 CPA3 SEC22A PHKB HOOK1 DNM3 TCAF2 USP39 EPHX3 SMPDL3A STX16 CCZ1B SBNO1 PXMP4 RP2 NCOR2 TMEM40 DENND4C AAMDC CHMP4A ATG4B TPRG1 PTGS1 SAP30BP ING5 KRTAP2-3 CEBPD ACTR1B M6PR KPNA3 THBS4 KRT86 ROCK1 MVK SCYL1 EXOC5 FNBP1 SNCA ARMC6 CSTF3 CGN ACOX1 FGL2 TACC1 UBE2G1 FABP3 ROBO1 COBLL1 PLCB3 STAU1 STXBP5 ABHD5 PPIL3 ITM2B MPDU1 FRMPD1 CILP LY6G6C
Column: 41467_2022_31659_MOESM21_ESM.xlsx-Fig_3d-Fig_3d_Bottom_part; 41467_2022_31659_MOESM21_ESM.xlsx-Fig_S5-Fig_S5e_Bottom_part

Genes (53): LAMB1 HSPG2 COL4A2 FBN1 CASK COL4A6 MMRN2 DST LAMC1 COL7A1 SERPINF1 ITGA6 ERBIN NID2 CCDC80 COL4A1 COL17A1 ANG COL2A1 TNC LAMB4 LAMB2 NID1 COL8A1 LAMC3 COL28A1 ATRN LAMA4 DLG1 LAMA5 TGFBI COL15A1 EFEMP2 LAMA3 LAD1 COL5A1 COL4A5 HMCN1 ANXA2 NTN4 THBS4 AGRN VWA1 LAMB3 ITGB4 CD151 COL18A1 FN1 HMCN2 DAG1 LAMA2 PLEC LAMC2
Column: 41467_2022_31659_MOESM21_ESM.xlsx-Fig_3e-Fig_3e_Left_part; 41467_2022_31659_MOESM21_ESM.xlsx-Fig_3e-Unnamed_4

Genes (48): MAPRE2 CACNA1F LAMA5 ECT2 CREB3L2 VRK1 POC5 NOTCH3 ZWINT GNAI2 ATP2A1 ASPM KIF20B ATP2B4 PRRC2A MAPRE1 CSK UBE2S NFATC4 FBXO5 NOTCH1 GNA12 SUV39H1 BRD7 SRMS ADCY9 ADCY4 MCM3 APEX2 TERF1 BCCIP NEDD9 MAML3 DTX3L INHA CENPX CKS1B TP53 NOTCH2 CCNB1 RAN TGFB1I1 BHLHE41 ACTR8 JAK2 TYK2 APAF1 CDC123
Column: 41467_2022_31659_MOESM21_ESM.xlsx-Fig_4-Unnamed_1

Genes (31): TJP1 ITGA5 TGFBI DLG1 CERT1 DLG3 OCLN COL6A1 CDH1 COL1A2 COL1A1 COL18A1 CLDN3 FN1 CLDN12 TJP3 COL4A1 LAMC1 COL6A2 SCRIB LAMA5 LAMA1 ZEB1 COL4A2 PKP4 DSP SYMPK LAMA3 VIM LAMB2 TJP2
Column: 41467_2022_31659_MOESM21_ESM.xlsx-Fig_4-Unnamed_11

Genes (7): ITGA6 CDH1 DSC2 CLDN1 KRT14 DSC3 ITGB1
Column: 41467_2022_31659_MOESM21_ESM.xlsx-Fig_5-Fig_5b_mRNA_relative_expression

Genes (407): CHMP2B COPS3 TXNDC12 TRADD PGRMC2 ATP5MK NDUFB3 RBMXL1 TMSB10 UBE2K RPS17 CCDC43 PFDN2 AGPS IGF1R PTPRK SNX3 CFL1 MRPL41 PPP2R5C EPB41L5 SNAPIN NIFK OGDH AKR1C3 DCUN1D1 LANCL2 GMFB UBE2O RALA MRPL53 DBN1 SYAP1 ILK GPRC5A ARL3 IPO4 NFS1 MRPS34 ATP6V1G1 COPS8 CIAO2B RASEF BYSL AP2B1 EIF1 DNAJA2 LRRFIP1 UBAP1 HNRNPC CIRBP NAT10 ABCC1 POLR1D MAP1LC3B2 CNOT9 TARS2 PSMA7 TRA2A MCAT UBAC1 CBR3 REXO2 UBE2L3 DNPEP CCT2 CAPNS2 PDLIM4 MEA1 TNPO2 TRIM5 SCAMP4 IDI1 CHMP1B CHMP4A MFSD6 OCIAD2 COA7 USP15 DYNLRB1 CHMP5 YWHAB UQCRH MRPL23 COXFA4 MRPL50 ATP6V1D EIF2S1 ACTB HPCAL1 DCTN5 MOB1B GPS1 NOP14 SEC31A C1orf116 PDCD6 TRIM25 MED30 SUGT1 PDXK OTULIN CROT MRPL1 TOP2B APBA1 SEC23IP RNASEL SPRYD3 TMCO1 SOD1 DCPS BAIAP2L1 ADGRG1 TNFRSF6B ATL3 NUDCD2 ATXN10 SRPRB STAT2 MNAT1 HYPK OSTF1 STAP2 COPS7A SFXN3 PPP3R1 STUB1 MAPK3 APEH SPTBN1 UTP14A SVIL RPL10A CIAPIN1 EIF3K CLCC1 KIF13B HSPA4 TRIM33 PURA MAPK13 TFAM DDX1 UROD RAB2A PSMB4 ELOC DNAH7 PRKCSH LGALSL SNAP23 GGH VTA1 NIT1 DUS4L-BCAP29 UQCRB FERMT1 NTMT1 TRMT112 SNRPC GORASP2 GLRX3 ALB DNAJB12 S100A4 PTPN23 ADI1 LANCL1 MCM9 PEX19 VANGL1 MRPS24 COMMD9 CAVIN2 PDIA3 GOSR1 PDSS2 NDUFAF4 COPS5 SSBP1 TSPAN14 CPT1A SNRPE MOB4 TMED10 DNAH8 EXOC6B MRPL43 SPAG7 CERS3 B2M ARFIP2 RAF1 COX17 TCP1 LMAN2 MIPEP PSME3 PFKM MT-ND3 BCL2L1 ACTR3 NHERF1 S100A16 ZNF326 AHNAK TKT ENDOD1 VBP1 RCN2 RPS29 GAB1 LETM1 STOML2 CLIC1 S100A11 ADSS2 EMC2 PDCL3 STX7 CHMP1A KLK7 RPS13 NFKB1 TFRC MRPL28 UBAP2L CHMP7 ABHD5 VDAC2 MRPS23 SLIRP KRT76 CYCS NEDD8 ALAS1 CAB39 PSMD12 UBE2I RPE ANP32B EOGT COPS6 C15orf40 MYL6 YWHAQ PGAM4 RALB WDR47 MYL12A CCDC134 DHX29 FHL2 RPL38 KRT10 ZNF512B ATP6V1H STX4 AKT1S1 PGRMC1 AUP1 NUP205 ILF3 CERS2 TMCC3 POLR2A CS TIMM13 ARHGDIA RPLP1 GALNT5 SNX27 RAB41 MRPL46 ENSA SF3B6 CLIC3 CTNNBIP1 MRPS18A TOMM20 EPCAM MRPS28 BTBD2 SNU13 EPS8L1 SPCS2 OTUD4 C8orf33 COPS7B HGH1 CSTA HEMK2 PEA15 OCLN EML4 LRRFIP2 TSR2 PSMF1 LAP3 GMDS AATF NUDT21 IER5 PCMT1 TSNAX ARPC5 DNAJC11 ABHD10 MCC UBL5 EEF1B2 ANKS1A BLOC1S4 TXNL1 HNRNPH2 TRAFD1 CLU DTX3L AFTPH RTRAF RALY SEC13 PSMD13 S100A14 DOP1B GNS RILPL1 PACSIN3 MAPRE1 CLIC5 IKBKG MAL2 COX4I1 TASOR MAP4K2 EFTUD2 PPP2R5E DAP3 MRPL49 UBXN1 ATG3 MAGOHB EIF1AY ACP1 CCDC22 MED29 FNTA STOM HDDC2 MRPS33 H2AC21 NT5C MRPS16 MRE11 MRPL4 MCTS1 CDC37 ZNF428 GSTO1 NUCB1 MRPL40 TPD52L2 INS POLR2I MAPRE3 PSMD8 SRP9 TLE5 ARMC1 IPO11 RPLP2 LSM6 RANBP1 ZFPL1 PDCD5 DYNC1LI2 RPS28 DNAJA3 IGBP1 S100A2 HNRNPA0 CGGBP1 RBM47 BROX PAXX KIF14 HOOK3 NAA50 TAF10 MRPL44 FAM241A SDCBP2 METTL13 HTRA2 SWAP70 ATP2A2 ELOB HSPB8 NAPG ANXA1 MAPK1 SFN GLRX5 SNX12 IKBKB GOLPH3
Column: 41467_2022_31659_MOESM21_ESM.xlsx-Fig_7-Fig_7e

Genes (46): CHMP7 PSMD8 CFL1 RALB RALA PSMD13 MAGOHB NUP205 POLR2I TLE5 PSMB4 MYL12A RPS29 MAPRE1 CTNNBIP1 POLR2A ELOC PSMD12 RPS28 RPS13 PSME3 ARPC5 PSMF1 PPP3R1 ELOB YWHAQ UBE2I RPL38 ENSA SNX3 RPS17 CHMP4A MNAT1 PSMA7 RPLP2 MAPK3 MAPK1 SFN RPLP1 CHMP2B YWHAB MYL6 PPP2R5E RPL10A PPP2R5C MAPK13
Column: 41467_2022_31659_MOESM21_ESM.xlsx-Fig_7-Unnamed_13

Genes (50): KRTAP3-2 KRT3 KRT85 KRT79 KRT36 KRTAP13-2 KRT34 KRT78 KRT2 KRT80 KRT16 KRT6C KRT15 KRTAP13-1 KRT81 KRT19 KRT76 KRT14 KRT32 KRT82 KRT25 KRT75 KRT73 KRT71 KRTAP3-3 KRT9 KRT86 KRT84 KRT23 KPRP KRT1 KRT33B KRTAP3-1 KRT7 KRT27 KRT6B KRT72 KRT33A KRT77 KRT28 KRT74 KRT17 KRT31 KRT35 KRT10 KRT12 KRT5 KRT83 KRT6A KRTAP11-1
Column: 41467_2022_31659_MOESM21_ESM.xlsx-Fig_S3-Unnamed_1

Genes (50): KRT15 KRTAP2-1 KRT17 KRT6B KRT76 KRT6A KRT33A KRT2 KRT31 KRT1 KRT74 KRTAP3-3 KRT19 KRTAP3-1 KRT10 KRT80 KRT28 KRT72 KRT14 KRT6C KRTDAP KRT79 KRT7 KRT3 KRT34 KRT73 KRT77 KRT25 KRT33B KRT23 KRT35 KPRP KRT82 KRTAP11-1 KRT81 KRT86 KRTAP13-2 KRT83 KRT5 KRT36 KRT12 KRT9 KRT71 KRT84 KRT75 KRT27 KRT32 KRT16 KRT78 KRT85
Column: 41467_2022_31659_MOESM21_ESM.xlsx-Fig_S5-Unnamed_9

Genes (51): KRT74 KRT75 KRT77 KPRP KRT31 KRTAP2-1 KRT72 KRT80 KRT73 KRT32 KRT5 KRT76 KRT33A KRT7 KRT6C KRT81 KRT3 KRT78 KRTAP3-1 KRT1 KRT35 KRTDAP KRT34 KRT36 KRT6B KRT17 KRT6A KRT9 KRTAP11-1 KRT25 KRT14 KRT28 KRTAP3-3 KRT27 KRT12 KRTAP13-1 KRTAP13-2 KRT33B KRT82 KRT10 KRT2 KRT15 KRT84 KRT16 KRT23 KRT19 KRT71 KRT86 KRT79 KRT83 KRT85
Column: 41467_2022_31659_MOESM21_ESM.xlsx-Fig_S5-Unnamed_16

Paper: PMC9273758
